Paper: PMC10199458
Gene lists read by software from the paper's tables and supplementary files (Rummagene). Names were converted to human gene symbols, whatever the organism studied; row order is not kept.

Column: v1.xml-Table_1-Chemokine_s_or_chemokine_receptors
Genes (6): CCL21, CCL19, CXCL10, CCL2, CCL8, CCL5
